Source: Rummagene, which extracts columns of genes from supplementary tables. Genes are given as human symbols even where the study used another organism, and not in the table's order.

Genes (20): CASP8AP2 DGKD EFCAB14 EP400 ERVK3-1 EVPL HNRNPUL1 KCTD10 KCTD11 KIAA1549L KIFC3 KRT18 KRT8 LMNB1 MALSU1 MIF4GD NPM1 RPL39 TRIM23 VIM
Column: 436_2022_Article_7479.nxml--Abb
Caption: Ts-NBL1, Y187 yeast cells expressing a human cDNA library were used to mate with Y**2**  Ts-NBL1 potential interacting proteins screened by Y2HERVK3-1KCTD10VIMMALSU1NPM1EFCAB14KIAA1549LKIFC3DGKDEVPLEP400HNRNPUL1KRT18LMNB1CASP8AP2KCTD11KRT8MIF4GDRPL39TRIM23

Paper: PMC8993751
